Paper: PMC12858675
Source: Rummagene, which extracts columns of genes from supplementary tables. Genes are given as human symbols even where the study used another organism, and not in the table's order.

Column: 12672_2025_4258_MOESM1_ESM.docx-0-gene
Genes (23): IL1B, RPS6KA4, THAP7, KAT2A, SREBF1, SIRT1, WDR5, TP53, ARRB1, SET, SKI, CTBP1, ATG5, SIN3A, TADA2B, ING2, SNCA, ISL1, AUTS2, NIPBL, TWIST1, SMARCB1, GLYR1

Column: 12672_2025_4258_MOESM1_ESM.docx-1-gene
Genes (19): GTF2I, PTGES3, TAB1, BTBD2, EXOC4, EIF3D, LIMK1, TFIP11, PCGF6, THAP7, MIEF1, SRRD, TTL, POLDIP3, HPRT1, ENTR1, CDK9, TRAF7, HPS4
